Source: Rummagene, which extracts columns of genes from supplementary tables. Genes are given as human symbols even where the study used another organism, and not in the table's order.

Genes (11): ABCB11 ATP8B1 KIF12 MYO5B NR1H4 PSKH1 SEMA7A SLC51A USP53 VPS33B ZFYVE19
Column: wjh-17-7-108253.nxml-Table_1-PFIC_type

Genes (13): ABCB11 ABCB4 ATP8B1 KIF12 MYO5B NR1H4 PSKH1 SEMA7A SLC51A TJP2 USP53 VPS33B ZFYVE19
Column: wjh-17-7-108253.nxml-Table_1-Gene

Genes (8): ABCB11 ABCB4 KIF12 NR1H4 PSKH1 USP53 VPS33B ZFYVE19
Column: wjh-17-7-108253.nxml-Table_1-Protein_affected

Paper: PMC12308569
